Paper: PMC11540771
Gene lists read by software from the paper's tables and supplementary files (Rummagene). Names were converted to human gene symbols, whatever the organism studied; row order is not kept.

Column: fcvm-11-1402359.nxml-Table_4-GENE
Genes (35): RSBN1, MACIR, TLR3, PDE8B, LPP, TCF7, HLA-DRB1, TRANK1, CHRNA9, TPO, IL12RB2, ELMO1, IRF4, PDE10A, VAV3, SLC10A6, POU2F1, NFKB1, BHLHE40, RNASET2, ZAP70, SLC66A1, CD86, CLNK, CX3CR1, MYH15, PTCD2, TERT, TNFRSF14, SF3A3, SPEF2, EDARADD, MED7, CAPZB, STK25

Column: fcvm-11-1402359.nxml-Table_4-GENE_1
Genes (30): TSKS, SCT, TRMT112, TBX21, RTKN2, SIK3, SLC1A2, NFATC1, RAB2A, IFNG, YBX2, HORMAD2, UBASH3A, RAD51B, S1PR5, CCN4, PDE4C, SSTR3, PSMB7, NKX2-3, SLC25A37, TNFRSF11B, TNPO3, PLGRKT, TG, SLC9A5, TICAM1, ZER1, SBF1, DOK6
